Paper: PMC8724932
Source: Rummagene, which extracts columns of genes from supplementary tables. Genes are given as human symbols even where the study used another organism, and not in the table's order.

Column: mmc6.xlsx-Identified_CTA-derived_peptides-Gene_name
Caption: Supplemental Table S5
Genes (12): ATAD2, CA9, CTNNA2, IGF2BP3, LDHC, MAGEA1, MAGEA12, ODF2, PMEL, PRAME, SPAG17, TEX15

Column: mmc4.xlsx-Sheet1-Source_protein_gene_symbol
Caption: Supplemental Table S3
Genes (6): EGFR, JUN, KRAS, MYC, RB1, TP53

Column: mmc5.xlsx-CT_antigens_database-Lead_gene_name
Caption: Supplemental Table S4
Genes (209): ACRBP, ACTL8, ADAM2, ADAM29, AKAP3, AKAP4, ANKRD45, ARMC3, ARX, ATAD2, BAGE, BAGE3, BAGE4, BAGE5, BLTP2, BRDT, CABYR, CAGE1, CALR3, CBLL2, CCDC110, CCDC33, CCDC62, CCDC83, CEP290, CEP55, CIMAP1A, CNOT9, COX6B2, CPXCR1, CRISP2, CSAG1, CSAG2, CT45A1, CT45A2, CT45A5, CT45A6, CT47B1, CT55, CTAG1A, CTAG2, CTAGE1, CTCFL, CTNNA2, DCAF12, DDX43, DDX53, DKKL1, DMRT1, DNAJB8, DPPA2, ELOVL4, EPPIN, FAM133A, FATE1, FBXO39, FMR1NB, FTHL17, GAGE1, GAGE12B, GAGE12E, GAGE12F, GAGE12G, GAGE12H, GAGE12I, GAGE12J, GAGE13, GAGE2A, GAGE4, GAGE5, GAGE6, GAGE8, GPAT2, GPATCH2, HEMGN, HORMAD1, HORMAD2, HSPB9, IGF2BP3, IGSF11, IHO1, IL13RA2, KDM5B, KIF20B, KNL1, LDHC, LEMD1, LIPI, LUZP4, LY6K, LYPD6B, MAEL, MAGEA1, MAGEA10, MAGEA11, MAGEA2, MAGEA2B, MAGEA3, MAGEA4, MAGEA6, MAGEA8, MAGEA9B, MAGEB1, MAGEB2, MAGEB3, MAGEB4, MAGEB5, MAGEB6, MAGEC1, MAGEC2, MAGEC3, MIA2, MORC1, NLRP4, NOL4, NR6A1, NUF2, NXF2B, ODF1, ODF2, ODF4, OIP5, OTOA, PAGE1, PAGE2, PAGE2B, PAGE3, PAGE4, PAGE5, PASD1, PBK, PIWIL1, PIWIL2, PLAC1, POTEA, POTEB, POTEC, POTED, POTEE, POTEG, POTEH, PRAME, PRM1, PRM2, PRSS50, PRSS54, PRSS55, PTPN20, RBM46, REC114, RGS22, RNF17, ROPN1, SAGE1, SEMG1, SLCO6A1, SPA17, SPACA3, SPAG1, SPAG17, SPAG4, SPAG6, SPAG8, SPAG9, SPANXA2, SPANXC, SPANXD, SPANXN1, SPANXN2, SPANXN3, SPANXN4, SPANXN5, SPATA19, SPEF2, SPMAP2, SPO11, SSX1, SSX2, SSX3, SSX5, SSX7, SYCE1, SYCP1, TAF7L, TDRD1, TDRD6, TEKT5, TENT5D, TEX101, TEX14, TEX15, TFDP3, TMEFF1, TMEFF2, TMEM108, TMPRSS12, TPPP2, TPTE, TSGA10, TSPY1, TSPY2, TSPY3, TSSK6, TTK, TULP2, XAGE2, XAGE3, XAGE5, ZNF165

Column: mmc5.xlsx-Unqiue_Gene_name-Gene_Symbol
Caption: Supplemental Table S4
Genes (235): ACRBP, ACTL8, ADAM2, ADAM29, AKAP3, AKAP4, ANKRD45, ARMC3, ARX, ATAD2, BAGE, BAGE3, BAGE4, BAGE5, BLTP2, BRDT, CABYR, CAGE1, CALR3, CBLL2, CCDC110, CCDC33, CCDC62, CCDC83, CEP290, CEP55, CIMAP1A, CNOT9, COX6B2, CPXCR1, CRISP2, CSAG1, CSAG2, CT45A1, CT45A2, CT45A3, CT45A5, CT45A6, CT47A1, CT47A10, CT47A11, CT47A2, CT47A3, CT47A4, CT47A5, CT47A6, CT47A7, CT47A8, CT47A9, CT47B1, CT55, CTAG1A, CTAG1B, CTAG2, CTAGE1, CTCFL, CTNNA2, DCAF12, DDX43, DDX53, DKKL1, DMRT1, DNAJB8, DPPA2, ELOVL4, EPPIN, FAM133A, FATE1, FBXO39, FMR1NB, FTHL17, GAGE1, GAGE12B, GAGE12C, GAGE12D, GAGE12E, GAGE12F, GAGE12G, GAGE12H, GAGE12I, GAGE12J, GAGE13, GAGE2A, GAGE4, GAGE5, GAGE6, GAGE7, GAGE8, GPAT2, GPATCH2, HEMGN, HORMAD1, HORMAD2, HSPB9, IGF2BP3, IGSF11, IHO1, IL13RA2, KDM5B, KIF20B, KIF2C, KNL1, LDHC, LEMD1, LIPI, LUZP4, LY6K, LYPD6B, MAEL, MAGEA1, MAGEA10, MAGEA11, MAGEA12, MAGEA2, MAGEA2B, MAGEA3, MAGEA4, MAGEA6, MAGEA8, MAGEA9, MAGEA9B, MAGEB1, MAGEB2, MAGEB3, MAGEB4, MAGEB5, MAGEB6, MAGEC1, MAGEC2, MAGEC3, MIA2, MORC1, NLRP4, NOL4, NR6A1, NUF2, NXF2, NXF2B, ODF1, ODF2, ODF4, OIP5, OTOA, PAGE1, PAGE2, PAGE2B, PAGE3, PAGE4, PAGE5, PASD1, PBK, PIWIL1, PIWIL2, PLAC1, POTEA, POTEB, POTEC, POTED, POTEE, POTEG, POTEH, PRAME, PRM1, PRM2, PRSS50, PRSS54, PRSS55, PTPN20, RBM46, REC114, RGS22, RNF17, ROPN1, SAGE1, SEMG1, SLCO6A1, SPA17, SPACA3, SPAG1, SPAG17, SPAG4, SPAG6, SPAG8, SPAG9, SPANXA1, SPANXA2, SPANXB1, SPANXC, SPANXD, SPANXN1, SPANXN2, SPANXN3, SPANXN4, SPANXN5, SPATA19, SPEF2, SPMAP2, SPO11, SSX1, SSX2, SSX3, SSX4, SSX4B, SSX5, SSX7, SYCE1, SYCP1, TAF7L, TDRD1, TDRD6, TEKT5, TENT5D, TEX101, TEX14, TEX15, TFDP3, TMEFF1, TMEFF2, TMEM108, TMPRSS12, TPPP2, TPTE, TSGA10, TSPY1, TSPY2, TSPY3, TSSK6, TTK, TULP2, XAGE1A, XAGE1B, XAGE2, XAGE3, XAGE5, ZNF165

Column: mmc3.xlsx-RA007_all_somatic-Gene
Caption: Supplemental Table S2
Genes (238): A2M, ABCB1, ABCC12, ABCC5, ABCC9, ACSF2, ADAM29, ADAMTS6, ADCY1, AFP, AGTPBP1, AMPH, ANKRD26, ANKS6, ANP32B, ASH1L, ASTE1, ATAD3B, ATP6V0A2, BCLAF1, BHLHE22, BHLHE23, BSND, BTBD19, C14orf93, C8A, CABIN1, CADM2, CAMKK2, CARD6, CATSPERT, CCDC54, CCDC60, CD109, CD300LG, CDC27, CDH5, CDK7, CEP295, CFTR, CLEC18B, CNN2, CNTN5, COL22A1, COL28A1, COQ9, CROCC, CSKMT, CSMD3, CSPG4, CSPG5, CTBP2, CTCFL, CTIF, CYP4Z1, DDO, DGKB, DGKZ, DHX38, DIAPH3, DLAT, DNAH9, DRAXIN, DST, EEF1AKMT3, EGFR, EIF3B, ELP3, ENPEP, ENTPD1, EVPLL, EXOC4, FAM111B, FAT3, FBXW10B, FCGR2A, FOXP1, FRG1, FRG2B, FRYL, FSIP2, GABRG2, GABRG3, GAP43, GMEB2, GNMT, GOLGA6L2, GPAM, GPLD1, GPR85, GRXCR1, HCFC2, HEATR4, HMCN1, HS3ST4, IGFN1, IGSF3, ITPR1, ITSN2, JMJD1C, KALRN, KCNH5, KCNT1, KIF25, KIF5A, KIR2DL1, KMT2C, KMT5A, KRT8, LILRA1, LRFN2, LRP1B, LRP5, MAD2L1BP, MALT1, MAPK1, MCOLN2, MDH1, MED14, MED16, MEF2C, MEGF8, MEIOC, MET, METTL4, MLLT3, MOV10, MUC16, MUC17, MUC2, MUC3A, MUC5B, MUC6, MYCN, MYO3A, MYO9B, NDUFV2, NEB, NHSL1, NPAS3, NPFFR2, NSD1, OR2L2, OR4B1, OR4K15, OR5H1, OSBPL5, OTUB2, PABPC3, PARP4, PCDHB13, PCK1, PCLO, PDE4DIP, PDE6D, PEG3, PER3, PHC1, PIH1D2, PIK3CA, PKN3, PLA2G3, PLEKHO2, POLR3H, POLRMT, POU3F2, PPP1R9A, PRAMEF1, PRH2, PRSS3, PRUNE2, RAPGEF2, RBM10, REG3A, RELL1, RELN, RFX6, RGL4, RGS18, RHPN2, RLIM, RNF126, RP1L1, RPTN, RTL1, SGIP1, SH2B3, SH2D3A, SIPA1L3, SKIC3, SLC25A5, SLC26A4, SLC2A3, SLC35G5, SLC38A3, SLC7A4, SOX10, SOX6, SP140L, SPCS1, SPTAN1, STAT4, STIM1, STK11IP, STRADB, STRIP2, STUB1, STYXL1, SVIL, SYNPO, TAFA2, TANC2, TCP10L, THADA, TMEM132E, TMEM184A, TNS1, TPO, TPTE2, TRPV2, TSNAX, TTN, U2AF2, UGT1A9, UNC79, UNC93A, VAT1, WNT11, ZFHX4, ZFR2, ZFYVE16, ZNF141, ZNF208, ZNF417, ZNF493, ZNF614, ZSCAN25, ZSWIM3

Column: mmc1.docx-0-Protein
Caption: Supplemental data
Genes (40): ACSL4, AGGF1, ARHGAP17, CIDEA, CLPTM1, CNST, EIF3H, ERMN, ESR2, GBE1, GDE1, HBEGF, HNRNPC, HSF2, HSPBAP1, IL17RB, LOXL3, MAPK1IP1L, MCM3, NAP1L1, NME7, NOL3, NOLC1, PAF1, PAXBP1, PFKFB1, PGPEP1, PLAAT3, PRH2, QDPR, SLC25A22, SLC27A3, SPANXN2, SPATA7, SPDYC, SPRR1A, TRIM36, UBA1, USF2, ZFAND4
